Source: Rummagene, which extracts columns of genes from supplementary tables. Genes are given as human symbols even where the study used another organism, and not in the table's order.

Genes (9): CD44, EGFR, FUT4, IDH1, IL13, L1CAM, MMP2, PROM1, VEGFA
Column: pharmaceutics-14-00279.nxml--Cell_Markers
Caption: (Figure 4) [37]. The most widely studied targets for GBM therapy are summarized in **Table 1**  Cellular markers used in GBM therapiesA2B5CD15CD44CD133EGFRVEGFIDH1IL-13Integrin α5β3Integrin α6L1CAMMMP-2TfR

Paper: PMC8880499
